Paper: PMC4974254
Gene lists read by software from the paper's tables and supplementary files (Rummagene). Names were converted to human gene symbols, whatever the organism studied; row order is not kept.

Column: fendo-07-00101.nxml--Unnamed_0
Caption: Adrenocorticotropin has a short half-life in the circulation (**1**)  A summary of the main features of each of the melanocortin receptors in the humanMC1RMC2RMC3RMC4RMC5R
Genes (5): MC1R, MC2R, MC3R, MC4R, MC5R
